Paper: PMC10800016 (part 1 of 3)
Source: Rummagene, which extracts columns of genes from supplementary tables. Genes are given as human symbols even where the study used another organism, and not in the table's order.

Column: figure_s4_20230913_ddad186.pdf-2-GPM6B
Genes (18): AK5, BCAR3, GSE1, HIP1, KANK4, MEGF10, MTHFD1L, MTSS1, NCOA1, OLFML2B, PKIA, SHISA9, SIRT2, SLC12A2, SLF2, SORCS1, UBE2E3, WNT5B

Column: figure_s4_20230913_ddad186.pdf-5-MT-CO3
Genes (13): ACTC1, GAPDH, HSPB1, MT-ATP6, MT-CO2, MT-ND1, MT-ND4, NES, PRDX1, RPL19, TNNC1, TNNI2, ZNF106

Column: figure_s4_20230913_ddad186.pdf-6-GPM6B
Genes (81): ABI3BP, ACTC1, ADAMTS6, ADPGK, AHCYL2, BCAR3, CASQ2, CCDC141, CDK18, CKB, CKM, CLSTN2, COBLL1, CPHXL, CSRNP3, DES, DMD, EEF1A1, EML6, EXOC6, FRAS1, GAPDH, GLCCI1, GSE1, HDAC9, HIP1, HKDC1, HSPB1, KANK4, LDB3, MAMDC2, ME3, MEGF10, MT-ATP6, MT-CO2, MT-CO3, MT-CYB, MT-ND1, MT-ND3, MT-ND4, MTSS1, MYBPC1, MYH3, MYL11, MYOM1, NAV3, NCOA1, NCOA3, NCOR2, NES, OLFML2B, PKHD1, PKIA, PRDX1, PTP4A1, PTPRR, RALGPS2, RBBP6, RBMS2, RCOR1, REEP1, RPL19, SGCG, SHISA9, SIRT2, SLC12A2, SLC2A3, SLC34A2, SORBS1, SORCS1, THSD4, TNNC1, TNNC2, TNNI2, TPM2, TRDN, UBE2E3, WNT5B, ZNF106, ZNHIT6, ZSCAN4

Column: figure_s4_20230913_ddad186.pdf-7-ERPINE1
Genes (18): BICC1, BNC2, CCDC80, COL1A2, COL5A1, COL5A2, COL6A2, COL6A3, COL8A1, DOCK10, FN1, GPC6, KIF26B, NAV1, NRP1, PCDH9, RORA, TIMP3

Column: table_s1_20230913_ddad186.xlsx-DE_-_DUX4aff_vs_DUX4nonaff_----Unnamed_1
Genes (1474): AARS1, ABCA7, ABCF1, ABHD3, ABI3BP, ABLIM1, ABLIM2, ABLIM3, ABTB2, ACAP2, ACO2, ACOT11, ACOT12, ACTR2, ACVR1, ACYP2, ADAM10, ADAM19, ADAM23, ADAMTS14, ADAMTS2, ADAMTS20, ADAMTS6, ADAMTS7, ADARB1, ADGRA3, ADGRE2, ADGRE5, ADGRV1, ADPGK, AFF1, AFF4, AGAP1, AGBL1, AGL, AHCTF1, AHCYL2, AHDC1, AHI1, AHRR, AHSA1, AIG1, AKAP13, AKAP6, AKT3, ALPK1, ALPK3, AMBRA1, ANAPC11, ANAPC7, ANK2, ANK3, ANKFN1, ANKRD1, ANKRD10, ANKRD13C, ANKS1A, ANO4, ANTXR1, ANTXR2, ANXA4, AOPEP, AP1G1, AP2S1, AP3S1, API5, APLP2, APOO, AR, AREL1, ARFGEF2, ARHGAP1, ARHGAP10, ARHGAP12, ARHGAP22, ARHGAP23, ARHGAP24, ARHGAP26, ARHGAP28, ARHGEF12, ARHGEF2, ARHGEF28, ARHGEF3, ARID1B, ARID4B, ARIH1, ARPP21, ART3, ASAP1, ASAP2, ASAP3, ASB5, ASMTL, ASPH, ASTN2, ASXL1, ATAD3B, ATF7IP, ATG12, ATG13, ATG14, ATOSA, ATP10A, ATP11A, ATP11B, ATP13A3, ATP1A1, ATP1A2, ATP2A2, ATP5F1A, ATP5F1B, ATP5MC2, ATP5MC3, ATP5MG, ATP6V0E1, ATP6V1E1, ATP8B1, ATP8B4, ATP9B, ATXN1, AURKAIP1, AZIN2, B2M, B4GALT1, BABAM2, BACE2, BACH1, BAIAP2L1, BANK1, BASP1, BAZ1A, BCCIP, BCKDHB, BCL6, BEST3, BFAR, BHLHE40, BICD1, BLCAP, BMERB1, BNC2, BOD1L1, BORA, BPTF, BRWD3, BSG, BTAF1, BTRC, BUD31, BZW2, C12orf42, C19orf53, C1QBP, C1orf21, C1orf56, C5, C8orf33, CACNA1S, CACNA2D1, CALR, CAMK1D, CAMK2D, CAMSAP2, CAP2, CAPNS1, CAPZA2, CARHSP1, CASP6, CASQ2, CASZ1, CAV3, CAVIN1, CAVIN4, CBLB, CCBE1, CCDC12, CCDC141, CCDC148, CCDC3, CCDC30, CCDC85B, CCDC91, CCNA1, CCNH, CCNL1, CCNY, CCT2, CCT3, CCT7, CCT8, CD36, CD63, CD9, CDC123, CDC14A, CDC37, CDC42BPA, CDC42EP3, CDC42SE1, CDH11, CDH13, CDH15, CDK17, CDK18, CDK8, CELF2, CEMIP2, CENATAC, CEP112, CEP164, CEP83, CERS6, CERT1, CFAP251, CFAP95, CFL1, CFLAR, CFTR, CHCHD2, CHD8, CHFR, CHMP2A, CHN1, CHP1, CHRNA1, CHST11, CIRSR, CKB, CKM, CLASRP, CLCN5, CLIC4, CLK1, CLMP, CLSTN2, CLTCL1, CMIP, CMSS1, CNN3, CNOT1, CNOT6L, CNTN5, CNTN6, CNTNAP2, COBL, COBLL1, COL24A1, COL25A1, COL4A2, COL5A2, COL8A1, COLEC12, COLQ, COMT, COPA, COPS6, CORO1C, COX4I1, COX5B, COX6B1, COX7A2, COXFA4, CPEB3, CPHXL, CPT1C, CRADD, CREB3L2, CRISPLD2, CRTC3, CS, CSDE1, CSE1L, CSPP1, CSRNP3, CST3, CTBP2, CTDSPL, CTH, CTIF, CTNNBIP1, CTPS1, CTTN, CUL2, CUL5, CUX1, CWC15, CWC25, CYBRD1, CYCS, CYRIB, DAAM2, DAGLB, DAPK1, DBF4B, DCAF13, DCAF7, DCLK1, DCUN1D4, DDR2, DDX10, DDX17, DDX18, DDX21, DDX24, DDX46, DDX49, DDX5, DDX50, DENND1A, DENND2B, DENND2C, DENND5B, DEPTOR, DGKI, DHDDS, DHRSX, DHX34, DHX40, DHX8, DHX9, DIAPH2, DIAPH3, DIO2, DIP2C, DKK2, DLC1, DMD, DNA2, DNAAF9, DNAJC15, DNM2, DNM3, DOCK1, DOCK11, DOCK9, DPP4, DPYD, DRC2, DSP, DST, DTNA, DTWD1, DUX4, DUXA, DUXB, DYNC1I1, DYNC2H1, DYRK1A, DYSF, E2F3, ECT2L, EDF1, EEF1A1, EEF2, EFR3A, EFR3B, EGFR, EGLN3, EIF1, EIF1AX, EIF2S2, EIF3A, EIF3B, EIF3H, EIF3I, EIF3K, EIF3L, EIF3M, EIF4A1, EIF5A, EIF5B, ELOB, ELOVL5, EMC10, EML1, EML4, EML6, EMP1, EMP2, EMP3, ENAH, ENO3, ENPP1, ENTREP2, EPC1, EPHB1, EPN2, ERH, ESF1, ESYT2, ETFDH, ETV6, EXOC6, EXOG, EXOSC10, EXT1, FADS3, FAF1, FAM110B, FAM114A1, FAM117B, FAM13C, FAM168B, FAM174B, FAM222B, FAM227B, FAP, FARS2, FASTKD1, FAU, FBLIM1, FBN1, FBXL12, FBXL17, FBXL20, FBXL7, FBXO42, FBXO46, FCHSD2, FER1L6, FEZ2, FGF13, FGF7, FHIT, FHL1, FHL2, FHOD3, FIGN, FILIP1, FKBP5, FMNL1, FMNL2, FNBP4, FNDC3B, FNIP2, FOCAD, FOSL2, FOXK2, FOXN2, FOXN3, FOXO1, FOXP1, FRAS1, FRMD4A, FRMD6, FRY, FSHR, FTL, FUBP1, FYN, G2E3, GAB1, GADD45G, GADD45GIP1, GALM, GAPDH, GASK1B, GBE1, GLG1, GLIS3, GLMN, GLUD1, GNAS, GOLGA8B, GON4L, GPATCH2, GPBP1, GPHN, GPM6B, GPR173, GPS2, GPSM2, GRAMD1B, GRAMD1C, GRAMD2B, GRB10, GRB2, GRIK1, GRIN2B, GRIP2, GRK3, GRK4, GRM8, GSE1, GSTP1, GTF2A2, GTF2F1, GTF2F2, GTPBP4, GUK1, GXYLT2, GYG2, H2AC6, H2AZ1, H3Y1, HACD1, HAPSTR1, HDAC2, HDAC4, HDAC8, HDAC9, HDHD3, HDLBP, HEATR1, HECTD2, HERC1, HERPUD1, HES6, HIF1A, HINT1, HIP1, HIPK2, HIVEP2, HIVEP3, HKDC1, HLA-A, HMBOX1, HMGN2, HNRNPA1, HNRNPA2B1, HNRNPC, HNRNPD, HNRNPF, HNRNPK, HNRNPM, HNRNPR, HS2ST1, HS6ST2, HSDL2, HSF1, HSP90AA1, HSP90AB1, HSPA1A, HSPA4, HSPA8, HSPA9, HSPB1, HSPBAP1, HSPG2, IFI6, IGDCC4, IGF1R, IGF2BP2, IGFBP7, IL1R1, IL32, ILF2, ILF3, ILK, ILRUN, IMMP1L, IMPG2, INPP4B, INPP5B, INVS, IP6K2, IP6K3, ISG15, IST1, ITCH, ITFG1, ITGA3, ITGA4, ITGA6, ITGA7, ITGB3BP, ITGB5, ITGBL1, ITPR1, ITSN2, JAM2, JAZF1, JMY, JPH1, JPH2, JPT1, KANK1, KCNJ6, KCNMA1, KCNMB4, KCNN3, KCNQ1, KCNQ5, KCNS3, KCTD20, KDM4C, KDM5A, KDM5B, KIAA0319L, KIAA1217, KIF13A, KIF14, KIF21A, KIF26B, KIF2A, KIFC3, KLF3, KLF6, KLHL29, KMT2A, KMT2C, KPNA2, KPNA6, KPNB1, LAMA2, LAMC1, LAMTOR5, LAPTM4B, LARP4B, LARS2, LCOR, LDB3, LDHB, LDLRAD3, LEUTX, LGALS1, LGMN, LHFPL2, LHFPL6, LIMA1, LIMCH1, LIMS1, LINGO1, LMO7, LONP1, LPAR1, LPP, LRCH1, LRP1, LRP4, LRP5, LRRC39, LRRC42, LRRFIP1, LSM14A, LSP1, LTF, LUC7L, MACF1, MACROD1, MAGI1, MAGI2, MALSU1, MAML3, MAP3K14, MAP3K5, MAP3K7CL, MAP4, MAP4K4, MAPK1, MAST4, MAT2A, MBD3L2, MBD3L2B, MBD3L3, MBD3L4, MBD3L5, MBD5, MBNL1, MCCC1, MDFIC, ME3, MED1, MED15, MEF2A, MEF2C, MEF2D, MEGF10, MELK, METAP1D, METTL15, METTL16, METTL8, MEX3C, MFHAS1, MFN1, MFSD11, MIGA1, MIPOL1, MITF, MKLN1, MLIP, MLXIPL, MNAT1, MOB1B, MOSMO, MOSPD1, MPHOSPH8, MPP3, MPRIP, MRAS, MRC2, MRFAP1, MRPL20, MRPL22, MRPS21, MRPS27, MSH2, MSI2, MSL2, MSRB3, MT-ATP6, MT-CO3, MT-ND1, MT-ND2, MT-ND4, MT-ND6, MTCH1, MTCL1, MTDH, MTFR1, MTHFD1L, MTMR12, MTOR, MTSS1, MTSS2, MUSK, MYBPC1, MYCBP2, MYH3, MYH7B, MYL11, MYL12B, MYLK3, MYO18A, MYO18B, MYO1D, MYO1E, MYO5A, MYOF, MYOM1, MYOM3, MYOT, MYOZ2, NAA25, NANS, NAV1, NAV2, NAV3, NBAS, NBDY, NCAM1, NCBP2, NCK2, NCOA3, NCOR2, NDFIP1, NDUFA6, NDUFAF1, NDUFB11, NDUFB7, NDUFB9, NDUFS5, NDUFS6, NECTIN2, NECTIN3, NEK6, NEXN, NFAT5, NFATC2IP, NFE2L2, NFE2L3, NFIA, NFIB, NFIC, NFIX, NFKB1, NIN, NIPBL, NLK, NMNAT1, NMT2, NOC2L, NOD1, NOL11, NOLC1, NONO, NOP56, NOP58, NOSIP, NOTCH2, NPAS1, NPAS2, NPAS3, NPLOC4, NPNT, NQO1, NR2C1, NRBP1, NRDE2, NREP, NRIP1, NRP1, NUAK1, NUCLEOLIN, NUDC, NUP153, NUP155, NUP98, NVL, NXF1, OBSCN, ODC1, OLA1, OLFML2A, OLFML2B, OPA3, ORC1, OSBP, OSBPL10, OSBPL6, OSBPL8, OSTC, OTUD5, OXSR1, P4HA1, PACS1, PACS2, PACSIN2, PAIP1, PAIP2, PAK1, PALB2, PALLD, PALM2AKAP2, PALMD, PAM, PAN3, PAPOLG, PARD3B, PARG, PARK7, PARN, PARVA, PBX1, PBX3, PCCA, PCDH9, PCMT1, PCMTD2, PCNX1, PCNX2, PCNX4, PDE10A, PDE4D, PDE4DIP, PDE7B, PDGFC, PDLIM3, PDPK1, PDSS2, PDXDC1, PDZRN3, PER1, PFDN6, PFN1, PGAM1, PGBD5, PGM5, PHACTR2, PHACTR4, PHB1, PHF20, PHF21A, PHKB, PHLDB1, PHLDB2, PHLPP1, PHLPP2, PIK3C3, PIKFYVE, PIN4, PIP5K1A, PKD2, PKHD1, PKIA, PKM, PKN2, PKNOX2, PLAGL1, PLAT, PLCB4, PLCE1, PLCL1, PLEKHA6, PLEKHA7, PLEKHB2, PLEKHG5, PLPP1, PLPP3, PMEPA1, PMM2, PNKP, PNP, POLR2B, POLR2L, POMP, PPARGC1A, PPFIA4, PPFIBP1, PPIG, PPM1B, PPM1G, PPM1L, PPP1R12B, PPP1R14C, PPP2R3A, PPP2R5A, PPP2R5E, PPP3CA, PPP3CB, PPP3CC, PPP6R1, PRAMEF1, PRAMEF11, PRAMEF12, PRAMEF14, PRAMEF15, PRAMEF2, PRAMEF20, PRAMEF25, PRAMEF27, PRAMEF4, PRAMEF5, PRAMEF8, PRAMEF9, PRDX1, PRICKLE2, PRKAA1, PRKD1, PRKDC, PRKN, PRMT1, PRPF40A, PRPF8, PRR13, PRRC2B, PRRX1, PRUNE2, PSAP, PSD3, PSMB1, PSMB5, PSMB6, PSMB7, PSMC1, PSMC3, PSMC4, PSMD2, PSMD3, PSMD4, PSPC1, PTCD3, PTCHD4, PTGES3, PTGFR, PTGR1, PTK2, PTP4A1, PTPN13, PTPRD, PTPRG, PTPRK, PTPRM, PTPRR, PTRH2, PUF60, PUM1, PXN, QKI, QRICH1, QTMAN, RAB10, RAB11A, RAB1A, RAB6A, RAB7A, RAB8B, RABAC1, RABGAP1, RABGAP1L, RAN, RANBP2, RANGAP1, RAP1B, RAPGEF1, RAPH1, RASA1, RASA2, RASAL2, RASSF3, RASSF4, RB1, RB1CC1, RBBP4, RBBP6, RBFOX1, RBFOX2, RBM19, RBM20, RBM24, RBM25, RBM39, RBM48, RBM5, RBM6, RBM8A, RBMS2, RBMS3, RBPJ, RC3H2, RCOR1, RCSD1, RECK, REEP1, RELL1, RESF1, REV3L, RFPL2, RFPL4B, RFTN1, RFX3, RHOA, RHOBTB1, RHOBTB3, RHPN2, RIN2, RIPOR2, RMND1, RNF115, RNF125, RNF216, RNF217, RNF24, RNF38, RNF4, RNGTT, RNMT, ROCK2, RPF2, RPL10, RPL10A, RPL13, RPL13A, RPL14, RPL15, RPL18, RPL19, RPL27A, RPL28, RPL29, RPL32, RPL34, RPL35, RPL36, RPL36AL, RPL4, RPL41, RPL5, RPL6, RPL7, RPL7A, RPL8, RPLP0, RPLP2, RPS11, RPS14, RPS15, RPS16, RPS19, RPS2, RPS20, RPS23, RPS27A, RPS3, RPS4X, RPS5, RPS6, RPS6KA3, RPS8, RPS9, RPTOR, RRAS2, RREB1, RRN3, RRP12, RSBN1L, RSL1D1, RSRC2, RSRP1, RTF1, RTN3, RTRAF, RUFY3, RUNX1, RUNX2, RUSC2, RYR1, S100A6, SAE1, SAMD12, SAMD4A, SAMD8, SAP130, SAP18, SBNO1, SCAPER, SCMH1, SCN4A, SCNM1, SDHB, SDK1, SEC61A2, SEMA3C, SENP5, SERF2, SERINC5, SERPINE1, SESN1, SET, SF3B1, SF3B5, SF3B6, SFTPD, SGCD, SGCG, SGTA, SH3PXD2A, SH3PXD2B, SH3RF1, SH3RF3, SHISA9, SHLD2, SHQ1, SHROOM3, SIAH1, SIM1, SIPA1L1, SIPA1L3, SIRT2, SKP1, SLC16A1, SLC16A2, SLC17A5, SLC1A1, SLC1A3, SLC20A2, SLC25A16, SLC25A17, SLC25A3, SLC2A3, SLC34A2, SLC35F3, SLC38A2, SLC38A6, SLC3A1, SLC49A4, SLC4A4, SLC4A7, SLC6A16, SLC7A6, SLC8A3, SLC9A9, SLCO3A1, SLF2, SLFNL1, SMAD1, SMAD2, SMAD3, SMARCC1, SMARCD3, SMOC2, SMYD1, SNED1, SNRK, SNRNP200, SNRNP70, SNRPB, SNRPC, SNRPD1, SNRPD2, SNRPD3, SNTB1, SNU13, SNUPN, SNX3, SNX6, SOD1, SON, SORBS1, SORBS2, SORT1, SOS1, SOS2, SP3, SPAG16, SPATS2L, SPG7, SPIRE1, SPTBN1, SRBD1, SRGAP1, SRL, SRM, SRP14, SRP19, SRPK2, SRPX2, SRRM1, SRRT, SRSF10, SRSF11, SRSF7, SS18L2, SSB, SSBP2, SSR4, ST8SIA2, STAC3, STARD13, STAT5B, STAU1, STIM2, STK10, STK17B, STK24, STK33, STK39, STOML2, STX12, STX6, STXBP4, STXBP5, STXBP6, SUGCT, SULF1, SUMO1, SUPT4H1, SUPT6H, SURF6, SVIL, SYAP1, SYNE1, SYNE2, SYNJ2, SYT1, SYT14, SYTL2, TACC2, TAF12, TAF13, TAF1D, TAF4B, TANC1, TANC2, TBC1D1, TBC1D15, TBC1D16, TBC1D8, TBCB, TC2N, TCEA1, TCF12, TCF25, TCP1, TEAD1, TEAD4, TECR, TENM3, TENM4, TENT2, TENT5A, TERF2IP, TESK2, TEX2, TFCP2, TFDP2, TFIP11, TGFBR1, TGFBR2, THBS1, THOC2, THOC5, THRAP3, THRB, THSD4, TIGD7, TIMM23, TIMM23B, TJP1, TMCO1, TMEM108, TMEM117, TMEM120B, TMEM144, TMEM160, TMEM164, TMEM182, TMEM185A, TMEM41B, TMEM59, TMSB10, TMTC2, TNKS2, TNNC1, TNNC2, TNNI2, TNS1, TNS3, TOMM40, TOX4, TP63, TPCN1, TPD52L1, TPI1, TPM2, TPRG1, TPT1, TPTEP2-CSNK1E, TRA2B, TRAM2, TRAPPC8, TRDN, TRIM23, TRIM28, TRIM43, TRIM43B, TRIM49, TRIM49B, TRIM51, TRIM55, TRIM60, TRIM72, TRIO, TRIP12, TRMT10C, TRMT112, TRPC6, TRPM4, TRPM7, TSACC, TSC22D1, TSPAN9, TTC17, TTC27, TTC28, TTC3, TTLL5, TTLL7, TUBB, TUBB4B, TUBB6, TUFM, TUT4, TXNRD1, TYW1, TYW1B, U2SURP, UBA52, UBASH3B, UBB, UBC, UBE2E1, UBE2E2, UBE2E3, UBE2L3, UBE2M, UBE4B, UBL5, UBR1, UBR2, UBXN4, UCK2, UGCG, UGGT2, UGP2, UNC13B, UNC5D, UNC80, UPF2, UQCR10, UQCRB, UQCRQ, USP25, USP28, USP3, USP34, USP39, USP53, USP54, USP7, UST, UTP20, UTP6, UTRN, VASH2, VCAN, VCP, VGLL3, VIRMA, VPS26C, VPS53, VSTM4, VWC2L, WAC, WAPL, WASF2, WDFY3, WDR1, WDR3, WDR45B, WDR47, WIPF1, WIPF3, WIPI1, WIPI2, WNT5B, WRN, WWTR1, XPO4, XRCC5, XRCC6, YIPF4, YME1L1, YTHDC1, YTHDF3, YWHAB, YWHAE, YY1, ZBED5, ZBTB16, ZBTB20, ZBTB38, ZC2HC1A, ZC3H12B, ZC3H15, ZCCHC10, ZCCHC24, ZCCHC8, ZCCHC9, ZDHHC17, ZEB1, ZEB2, ZER1, ZFHX3, ZFHX4, ZFP36L1, ZFYVE1, ZHX3, ZNF217, ZNF248, ZNF254, ZNF280D, ZNF296, ZNF354A, ZNF385B, ZNF385D, ZNF462, ZNF480, ZNF521, ZNF556, ZNF589, ZNF596, ZNF608, ZNF609, ZNF611, ZNF705G, ZNF708, ZNF791, ZNF827, ZNF83, ZNHIT6, ZSCAN4, ZSCAN5A

Column: table_s3_20230913_ddad186.xlsx-Early_Myonuclei-Unnamed_1
Genes (810): A2M, ABCC1, ABCC3, ABI3BP, ABL1, ABLIM1, ABLIM2, ABLIM3, ABTB2, ACOT11, ACTA1, ACTA2, ACTC1, ACTN1, ACTN2, ADAM12, ADAM9, ADAMTS12, ADAMTS14, ADAMTS2, ADAMTS6, ADAMTS9, ADAMTSL1, ADD3, ADGRA3, AFAP1L1, AGBL1, AGL, AKAP12, AKAP6, ALDH1L2, ALPK3, ALPL, ANGPT1, ANGPTL4, ANK2, ANK3, ANKH, ANKRD1, ANKRD10, ANKRD28, ANKRD44, ANKS1A, ANKS1B, ANTXR1, ANTXR2, ANXA1, APBB2, ARHGAP22, ARHGAP23, ARHGAP26, ARHGAP31, ARHGAP6, ARL15, ARPP21, ARRDC3, ASAH1, ASCC3, ASPH, ATP10A, ATP10D, ATP1A1, ATP1A2, ATP1B3, ATP1B4, ATP2A2, ATP2B4, ATP6V0A1, AXL, AZIN2, B4GALT1, BACH1, BCAM, BCAR3, BCAS1, BCKDHB, BEST3, BICC1, BICD1, BIN1, BLCAP, BMPR1B, BNC2, C12orf42, C1RL, C1orf198, C1orf21, C2CD3, CACNA1C, CACNA1S, CACNA2D1, CACNB1, CACNB2, CACNG1, CADM2, CADPS, CADPS2, CAMK2G, CAP2, CASQ2, CASS4, CASZ1, CAV1, CAV3, CAVIN4, CCDC102B, CCDC141, CCDC3, CCDC80, CCDC85A, CCN1, CCN2, CCND3, CCNI, CD36, CD44, CD82, CD99, CDC14A, CDH11, CDH15, CDH2, CDK14, CDK17, CDK18, CDK6, CDK8, CEACAM19, CEBPD, CELF2, CFH, CHD9, CHN1, CHRNA1, CHSY3, CKB, CKM, CLMP, CLSTN2, CNOT6L, COBL, COBLL1, COL11A1, COL12A1, COL1A1, COL1A2, COL23A1, COL24A1, COL25A1, COL3A1, COL4A1, COL4A2, COL5A1, COL5A2, COL5A3, COL6A1, COL6A2, COL6A3, COL8A1, COLQ, COPA, COPS8, CPEB4, CPPED1, CPQ, CREB3L1, CREB5, CRIP2, CRISPLD2, CRMP1, CRYAB, CSDC2, CSRNP3, CTNNA1, CTNNA3, CTSC, CYB5R1, CYBRD1, CYRIB, DAAM2, DAP, DCBLD2, DCLK1, DCN, DDAH1, DDR2, DENND2B, DENND5B, DES, DGKH, DIAPH3, DIP2C, DLC1, DLG1, DLG2, DLGAP4, DMD, DMPK, DOCK1, DOCK10, DOCK3, DOCK5, DOK7, DPYD, DST, DTNA, DYRK1A, DYSF, EBF1, EBF2, EDIL3, EFEMP1, EFNA5, EGF, EGFR, EGLN3, EHBP1, EHBP1L1, EIF4E2, ELAVL2, ELL2, ELMO1, EMC10, EML6, EMP1, EMP2, ENO3, EPB41L2, EPHB1, EPN2, EPS8, ERBB3, ERBB4, ERC1, ERC2, ERRFI1, ETS1, ETV6, EVC, EVL, EXOC6, EXOC6B, EXOG, EXT1, F13A1, F3, FAM110B, FAM114A1, FAM13B, FAM13C, FAP, FAT4, FBLN5, FBN1, FBN2, FCHSD2, FGF13, FGF14, FGF2, FHL1, FHL2, FHOD3, FILIP1, FKBP10, FKBP5, FLNC, FLRT2, FLVCR2, FMNL1, FN1, FNDC3B, FNDC5, FOS, FOSB, FOXN3, FRAS1, FRMD3, FRMD4A, FRMD6, FSIP1, FUT8, FXR1, GADD45G, GALNT2, GAREM1, GAS7, GBE1, GBF1, GFPT1, GFPT2, GGT5, GLI3, GLIS1, GLIS3, GLS, GMDS, GMPR, GOLGA8A, GOLGA8B, GPAT3, GPC1, GPC6, GPR173, GPRC5B, GRAMD1B, GRIA1, GRIP2, GRK3, GTF2IRD1, GXYLT2, GYG2, GYS1, HACD1, HAS2, HDAC4, HDAC9, HECTD4, HEG1, HES1, HES6, HEYL, HHAT, HIF1A, HIPK2, HIPK3, HMBOX1, HMCN1, HMGA2, HS3ST5, HS6ST2, HSPB1, HSPB3, ID3, IDH2, IFI6, IGFBP7, IKZF2, IL1R1, IL32, IL6ST, INPP4B, INPP5F, INPPL1, IRAK3, ITGA10, ITGA11, ITGA3, ITGA5, ITGA6, ITGA7, ITGAV, ITGB5, ITGB8, ITGBL1, ITPR1, ITPR2, ITPRIP, JAM2, JAM3, JAZF1, JPH1, JPH2, JPT1, JUN, KANK1, KAZN, KCND2, KCNE4, KCNQ1, KCNQ5, KHDRBS3, KIAA0825, KIAA1549, KIF1B, KIF26B, KIF2A, KIF5B, KIRREL1, KLF5, KLF6, KLF7, KLHL30, KLHL31, KLHL41, LAMA2, LAMA4, LAMB1, LAMC1, LARGE1, LASP1, LDB3, LDLR, LDLRAD3, LIMCH1, LMCD1, LOXL2, LPAR1, LRCH1, LRP1, LRRC1, LRRC39, LRRC8B, LRRFIP1, LRRN1, LTBP1, LTBP2, LURAP1L, MACF1, MACROD1, MACROD2, MAMDC2, MAML2, MAN2A1, MAP1A, MAP1B, MAP3K5, MAP3K7CL, MAP4K4, MAPRE3, MARCHF1, MAT2A, MBNL1, MBP, MCC, MCU, MDFIC, MDM2, MEF2A, MEF2C, MEGF10, MEIS2, MFSD11, MGAT5, MICAL2, MICU1, MLIP, MME, MOB1B, MON2, MORF4L2, MRAS, MRLN, MT2A, MUSK, MXRA5, MYBPC1, MYBPH, MYH3, MYH7, MYH7B, MYH8, MYH9, MYL1, MYL11, MYL4, MYL6B, MYO10, MYO1D, MYO1E, MYOG, MYOM1, MYOM3, MYOT, MYOZ2, MYPN, NABP1, NAMPT, NAV1, NAV2, NAV3, NCAM1, NEB, NEBL, NECTIN3, NEDD9, NEGR1, NEK6, NEK7, NES, NEXN, NFIB, NFKBIZ, NIBAN2, NID1, NIN, NLGN1, NLGN4X, NOTCH2, NOTCH3, NOX4, NPAS2, NPR3, NPTX2, NR3C1, NRCAM, NREP, NRG1, NRP1, NRP2, NRXN3, NTM, NUAK1, NUMB, NXN, OBSCN, OGDH, OLFML2B, OSBPL10, OSMR, OXR1, PAAF1, PACS2, PALLD, PAPPA, PAPSS1, PAPSS2, PAWR, PAX7, PBX1, PCBP3, PCDH9, PCNX2, PCSK5, PDE10A, PDE1A, PDE3A, PDE4D, PDE7B, PDGFC, PDIA5, PDLIM3, PDLIM5, PEAK1, PGBD5, PGM5, PHACTR1, PHF20, PHLDB2, PIK3R1, PKHD1, PKIA, PKNOX2, PLA2R1, PLAU, PLCB4, PLCE1, PLCL1, PLD1, PLEC, PLEKHG5, PLOD2, PLXDC2, POSTN, PPARG, PPM1B, PPM1E, PPM1H, PPM1K, PPME1, PPP1R12B, PPP2R3B, PPP2R5A, PPP3CA, PRAG1, PRKCA, PRKCE, PRKD1, PRRX1, PRSS23, PRUNE2, PSD3, PTCHD4, PTDSS2, PTPN12, PTPN14, PTPN21, PTPRE, PTPRG, PTPRK, PXK, PXN, PZP, QKI, RAI14, RAMP1, RANBP17, RAPGEF1, RAPH1, RASSF3, RASSF4, RBFOX1, RBM24, RBMS1, RBMS3, RBPMS, REEP1, RELL1, RFX3, RGL1, RGS17, RIN3, RIPOR2, RND3, ROBO1, ROBO2, ROR1, RORA, RPL35, RPS6KA2, RRBP1, RSU1, RTN1, RTN4, RUNX1, RUNX2, RYR1, SAMD4A, SASH1, SAT1, SCFD2, SCMH1, SCN4A, SCN5A, SCUBE3, SDC2, SEC22B, SEC23A, SEC24D, SEC31A, SELENOW, SEMA5A, SEMA6A, SEPTIN11, SERPINE1, SETD5, SETD7, SGCD, SGCG, SGIP1, SH3RF1, SH3RF3, SHROOM3, SIPA1L1, SIPA1L3, SIRT2, SLC12A2, SLC1A3, SLC20A2, SLC24A2, SLC2A5, SLC34A2, SLC35F5, SLC38A2, SLC4A4, SLC4A7, SLC66A2, SLC7A11, SLC8A1, SLC8A3, SMAD3, SMG6, SMURF2, SMYD1, SMYD3, SNAP23, SND1, SNED1, SNTB1, SNTB2, SNX18, SOBP, SORBS1, SORBS2, SORCS2, SORT1, SOX11, SOX5, SP100, SPATS2L, SPOCK1, SPON2, SPRED1, SPTAN1, SPTBN1, SRGAP1, SRGAP2, SRL, SRPK3, SRPX2, SS18, SSBP2, SSH1, SSUH2, ST8SIA5, STAC3, STARD13, STK10, STK17A, STK17B, STK3, STXBP5, SUCLG2, SUGCT, SULF1, SULT1E1, SVEP1, SVIL, TACC1, TACC2, TANC2, TANK, TBC1D1, TCF4, TCF7L2, TEAD4, TENM3, TENM4, TFCP2, TFPI, TGFBI, TGFBR2, TGFBR3, THBS1, THBS2, TIMP3, TLN2, TMEM117, TMEM120B, TMEM165, TMEM178B, TMEM182, TMEM263, TMEM38A, TMEM38B, TMOD1, TMOD3, TNC, TNIK, TNK2, TNNC1, TNNC2, TNNI1, TNNI2, TNNT1, TNNT2, TNNT3, TNS3, TOM1L2, TP63, TPCN1, TPD52L1, TPM1, TPM2, TPM3, TPM4, TPST1, TRDN, TRERF1, TRIM22, TRIM54, TRIM72, TRIM9, TRPM4, TRPS1, TSHZ2, TSPAN14, TSPAN5, TSPAN9, TTC28, TTC7A, TTN, TUBB6, TULP4, TUT4, TWIST1, TYW1B, UAP1, UBE2E2, UGCG, UGDH, UGGT2, UNC13B, UNC45B, UNC5B, USP13, USP9X, UST, VASH2, VCAN, VCL, VGLL3, VIM, VMP1, VSTM4, WASF3, WDFY2, WIPF3, WNT5A, XG, XYLT1, YAP1, ZBTB16, ZFHX3, ZFP36L1, ZFP36L2, ZHX3, ZNF106, ZNF704, ZNRF1, ZSCAN4

Column: table_s3_20230913_ddad186.xlsx-Middle_Myonuclei-Unnamed_1
Genes (418): A2M, ABAT, ABCB9, ABI3BP, ACSL1, ADAM10, ADAMTS6, ADGRA3, ADGRL3, ADK, AEBP2, AGBL1, AGL, AGPAT5, AHI1, AHR, AK5, AKAP6, ANGPTL1, ANK2, ANK3, ANKDD1A, ANKRD10, ANXA2, APBB2, AR, ARHGAP10, ARHGAP22, ARHGAP28, ARHGAP29, ARHGEF3, ARHGEF6, ARHGEF7, ARID5B, ARMC8, ARMC9, ASTN2, ATF6, ATP10A, ATP1A1, ATP2B1, ATP6V0A1, AZIN2, BACH1, BACH2, BBS9, BCAR3, BCAS1, BICD1, BNC2, BOC, CACNA1S, CACNG1, CALD1, CASP9, CASQ2, CAVIN4, CCBE1, CCDC141, CCDC195, CCND3, CCNY, CCSER2, CD36, CD82, CDC42EP3, CDK18, CDK6, CDKN1C, CDON, CECR2, CEP128, CHD7, CHST11, CHSY3, CLCN5, CLMP, CLSTN2, CNKSR3, CNOT2, COBLL1, COL25A1, COLQ, CPEB4, CRIM1, CRISPLD2, CRYAB, CSRNP3, CTNNA3, CTNNAL1, CUX1, CYBRD1, DAAM2, DAG1, DCLK2, DENND2B, DENND5B, DES, DGKD, DGKI, DIPK2A, DLC1, DLGAP4, DMD, DNM3, DOCK9, DPH6, DTWD1, DUSP4, EBF1, EFHD2, EFNA5, EGF, EHBP1L1, ELMO1, EML6, EMP1, ERBB4, EXOC6, EXOC6B, EXOG, EZR, FAM110B, FAM13C, FARP1, FBXL14, FBXL7, FEZ2, FGD4, FGFR1, FHIT, FHL1, FHOD3, FKBP5, FNDC5, FNIP2, FOXO1, FOXO3, FRAS1, FRMD4B, FRY, FTO, GADD45G, GALNT18, GALNT7, GLCCI1, GPC6, GPM6B, GRAMD2B, GRIP2, GSE1, GTF2IRD1, GYG2, HACD1, HDAC9, HIP1, HS6ST2, HSPB1, HSPB3, IFI6, IFT140, IGF1R, IGFBP7, IL32, IMMP2L, INPP5F, IQCJ-SCHIP1, IQCK, ITGA1, ITGB5, ITGB6, ITPR1, ITPR2, JAM2, JAM3, JPH2, KANK4, KATNAL2, KCND2, KCNQ1, KCNQ5, KDM4B, KIAA1217, KLF12, KLF5, KLHL29, KY, LDB3, LIMCH1, LPAR1, LRRC39, LRRN1, LSP1, LURAP1L, MACROD1, MACROD2, MAMDC2, MAML3, MAN2A1, MAP3K14, MAP3K5, MAPRE3, MARCHF1, MAT2A, MB21D2, MCU, MEGF10, MFAP5, MFGE8, MICU1, MLXIP, MNAT1, MRAS, MTA3, MTERF2, MTHFD1L, MTSS1, MTSS2, MUSK, MYBPC1, MYBPH, MYH3, MYH7, MYH7B, MYH8, MYL1, MYL11, MYL4, MYL6B, MYL9, MYO18B, MYOF, MYOM1, MYOM2, MYOM3, MYOT, NAV3, NCALD, NCOA1, NCOA3, NCOR2, NEB, NEGR1, NET1, NEXN, NFIC, NIN, NKAIN3, NOTCH1, NPAS3, NREP, OBSCN, OLA1, OLFML2B, OSBPL10, P2RX6, P4HA3, PACS2, PAK1, PCSK6, PDGFC, PDGFRB, PDLIM5, PDXDC1, PEAK1, PGBD5, PHACTR1, PHF20, PKD2, PKHD1, PKIA, PKP4, PLCE1, PLCL1, PLCL2, PLXNA2, PPARGC1A, PPFIA4, PPM1E, PPM1K, PPME1, PPP2R3B, PPP2R5A, PPP3CA, PRKD1, PRKG1, PRKX, PRRX1, PRUNE2, PTGFR, PURB, PZP, RALGPS2, RAMP1, RASAL2, RASSF3, RASSF4, RBFOX2, RBMS3, RBPJ, REEP1, REPS2, RGR, RIPOR2, ROBO1, ROR1, RPL35, RRAS2, RUSC2, SAMD5, SASH1, SCD5, SDK1, SELENOW, SEMA3C, SERPINB9, SERPINE1, SESN1, SGCG, SHISA9, SHROOM3, SIRT2, SLC12A2, SLC20A2, SLC2A3, SLC34A2, SLC38A1, SLC38A6, SLC8A3, SLF2, SMAD3, SMC6, SNTB1, SNX18, SORBS2, SORCS1, SORT1, SOX11, SPATS2L, SPG21, SPRY4, SPTLC3, SRL, ST3GAL5, STC2, STK17B, STK39, STS, STXBP6, SUN2, SUSD6, SYT1, SYTL3, TANC1, TANC2, TBC1D14, TCF12, TENM3, TENM4, THSD4, TIMP2, TMCC3, TMEM117, TMEM182, TMEM38B, TMEM47, TNNC1, TNNC2, TNNI1, TNNI2, TNNT1, TNNT2, TNNT3, TP63, TPD52L1, TPM3, TPRG1, TRAK1, TRDN, TRIM38, TRIM54, TRIM9, TSPAN9, TTC17, TTC3, TTN, TUBB6, TULP4, TUT4, UACA, UBE2E3, USP3, USP53, USP54, UST, UTRN, VCAN, VSTM4, WIPF1, WIPF3, WNT5B, WNT9A, WWOX, XG, XRCC4, ZBTB18, ZBTB20, ZCCHC24, ZFPM2, ZMYM2, ZNF106, ZNF521, ZNF608, ZNF704, ZNF827, ZNRF2, ZSCAN4, ZSWIM6

Column: table_s3_20230913_ddad186.xlsx-Late_Myonuclei-Unnamed_1
Genes (601): A2M, ABI3BP, ABLIM1, ABLIM2, ABLIM3, ABTB2, ACAP2, ACOT11, ACTA2, ACTN2, ACVR1, ADAM12, ADAMTS2, ADAMTS6, ADAMTSL1, ADARB1, ADPGK, AFAP1L1, AGBL1, AGL, AHR, AHRR, AK5, AKAP12, AKAP6, ALPK3, AMBRA1, ANGPTL4, ANK3, ANKRD1, ANKRD28, ANKRD44, ANKS1A, ANTXR2, ANXA1, APBB2, APOE, APOO, ARHGAP10, ARHGAP22, ARHGAP23, ARHGAP26, ARL15, ARPP21, ASAP3, ASB5, ASCC3, ATP1A2, ATP2A2, ATP2B1, ATP8B1, AZIN2, B2M, B4GALT1, BACH2, BAIAP2L1, BAIAP2L2, BCAR3, BCAS1, BCKDHB, BEST3, BICC1, BICD1, BIN1, BNC2, C12orf42, C1orf198, C2CD3, C8orf33, CACNA1C, CACNA1S, CACNA2D1, CACNB1, CACNG1, CADM2, CALN1, CALR, CAMK2G, CAP2, CASQ2, CASZ1, CAV3, CAVIN1, CAVIN4, CCDC141, CCDC3, CCDC80, CCNA1, CCND3, CD36, CD44, CD82, CDC14A, CDH13, CDK18, CDK6, CDK8, CDKN1C, CFL1, CKB, CLMP, CLSTN2, CNOT6L, COBL, COBLL1, COL11A1, COL12A1, COL1A1, COL1A2, COL23A1, COL24A1, COL25A1, COL3A1, COL4A1, COL4A2, COL5A1, COL5A2, COL5A3, COL6A1, COL6A2, COL6A3, COL8A1, COLQ, CPEB4, CPHXL, CPPED1, CRISPLD2, CSDC2, CSRNP3, CTDSPL, CTNNA1, CTNNA3, CYBRD1, DAAM2, DCBLD2, DCLK1, DCLK2, DCN, DDAH1, DDR2, DDX21, DENND2B, DENND5B, DGKI, DHX9, DIAPH3, DIP2C, DLC1, DLGAP4, DMD, DOCK10, DOCK3, DPYD, DTNA, DYNC2H1, DYRK1A, DYSF, EBF1, EBF2, EDIL3, EEF1A1, EEF2, EFNA5, EGF, EGFR, EGLN3, EHBP1, EIF1, EIF3H, EIF5B, ELL2, EMC10, EMP2, ENAH, EPB41L2, EPHB1, EPN2, ERBB4, ERBIN, ERC2, ERRFI1, EXOC6, EXOG, EXOSC10, EXT1, F13A1, F3, FADS3, FAM110B, FAM13B, FAP, FAU, FBN1, FCHSD2, FGF13, FGF14, FHL2, FHOD3, FILIP1, FKBP10, FKBP5, FLRT2, FN1, FOXN3, FOXO1, FRAS1, FRMD3, FRMD6, FRY, FSIP1, FTH1, FTO, FUT8, GALNT18, GAPDH, GAREM1, GBE1, GBF1, GLI3, GLIS1, GLIS3, GLS, GPAT3, GPC6, GPHN, GPM6B, GPRC5B, GPSM2, GRAMD2B, GRIP2, GRK3, GSE1, GTF2IRD1, GYG2, GYS1, HACD1, HAS2, HDAC9, HDLBP, HECW2, HEYL, HHAT, HIF1A, HIP1, HIPK3, HKDC1, HLA-A, HMBOX1, HMGA2, HNRNPA2B1, HS3ST5, HSP90AB1, HSPA8, HSPB3, IARS1, IGDCC4, IGF1R, IL1R1, INPP4B, INPP5F, INVS, IQCK, ITGA3, ITGA6, ITGA7, ITGB5, ITGB8, ITGBL1, ITPR2, JAM2, JPH1, JPH2, KANK1, KANK4, KATNAL2, KCNB1, KCND2, KCNE4, KCNJ6, KCNQ1, KCNQ5, KHDRBS3, KIF26B, KIF2A, KIRREL1, KLF5, KLHL31, LAMB1, LASP1, LDB3, LDHB, LDLRAD3, LGALS1, LIMCH1, LMCD1, LPAR1, LRCH1, LRP1, LRRC1, LRRC39, LRRC8B, LRRFIP1, LRRN1, LTBP1, LURAP1L, MACF1, MACROD2, MAMDC2, MAN2A1, MAP1B, MAP3K5, MAP3K7CL, MAPRE3, MARCHF1, MAT2A, MBD3L2, MBD3L2B, MBD3L5, MCC, MCU, ME3, MEF2C, MFAP5, MGST1, MICAL2, MICU1, MLIP, MORF4L2, MT-ATP6, MT-CO1, MT-CO2, MT-CO3, MT-CYB, MT-ND1, MT-ND2, MT-ND3, MT-ND4, MT-ND5, MT2A, MYBPC1, MYH3, MYH7B, MYH9, MYL4, MYL6B, MYO16, MYO1D, MYO1E, MYOM1, MYOM2, MYOM3, MYOT, MYOZ2, MYPN, NAV1, NAV3, NCAM1, NCOA1, NCOA3, NCOR2, NEB, NECTIN3, NEXN, NFKBIZ, NIN, NLGN4X, NOP58, NOTCH3, NPAS2, NPAS3, NPNT, NRCAM, NRG1, NRP1, NXN, OBSCN, ODC1, OLFML2B, OOEP, OSBPL10, PAAF1, PALLD, PALMD, PAPPA, PAPSS1, PAX7, PCBP3, PCDH9, PCSK5, PDE10A, PDE4DIP, PDE7B, PDGFC, PDLIM3, PDLIM5, PDZRN3, PEAK1, PFN1, PGM5, PHACTR1, PHLDB2, PHLPP1, PIK3R1, PKHD1, PKM, PKP4, PLCE1, PLCL1, PLEKHG5, PLOD2, PLXDC2, POSTN, PPM1E, PPME1, PPP2R3B, PPP3CA, PPP3CC, PRDX1, PRKCA, PRKD1, PRSS23, PRUNE2, PSD3, PTCHD4, PTGFR, PTP4A1, PTPN12, PTPRE, PTPRG, PTPRK, PXN, PZP, RAB6A, RAI14, RAMP1, RANBP17, RANBP2, RASAL2, RASSF3, RBFOX1, RBM24, RBPMS, RCC1, RCOR1, RECK, REEP1, RELL1, RFX3, RIN3, RMND1, RND3, ROBO1, ROBO2, ROR1, RORA, RPL10, RPL13, RPL14, RPL15, RPL19, RPL29, RPL35, RPL4, RPL41, RPL8, RPLP0, RPS15, RPS19, RPS2, RPS27A, RPS3, RPS6KA2, RPS9, RUNX1, RUNX2, RYR1, S100A6, SAMD4A, SAMD5, SASH1, SAT1, SCN4A, SEC24D, SEMA3C, SERF2, SERPINE1, SET, SETD5, SGCD, SGCG, SGIP1, SHISA9, SIPA1L1, SLC1A3, SLC20A2, SLC24A2, SLC25A3, SLC2A3, SLC2A5, SLC34A2, SLC35F5, SLC4A4, SLC8A1, SLC8A3, SLCO5A1, SLF2, SMAD3, SMG6, SND1, SNED1, SNX18, SOBP, SORBS1, SORBS2, SORT1, SPARC, SPATS2L, SPIDR, SPTBN1, SRL, SRP14, SSUH2, STAC3, STC2, STK17B, STK3, SUGCT, SULF1, TACC2, TAGLN, TANC2, TBC1D1, TCF7L2, TENM3, TENM4, TERF2IP, TFDP2, TFPI, TGFBI, TGFBR2, THBS1, THSD4, TIMP1, TIMP3, TLN2, TMEM117, TMEM165, TMEM178B, TMEM182, TMEM263, TMEM38B, TMOD1, TMSB10, TNC, TNS3, TOM1L2, TP63, TPD52L1, TPI1, TPM1, TPM3, TPM4, TPRG1, TPST1, TRAK1, TRDN, TRIM38, TRIM54, TRIM72, TRIM9, TRPM4, TSPAN14, TSPAN5, TSPAN9, TUBA1B, TUBB, TUBB6, TUT4, TXNRD1, UBB, UBC, UBE2E2, UBE2E3, UST, UTRN, VASH2, VCAN, VIM, WDFY2, WIPF3, WNT5B, WSB1, XG, XRCC4, XYLT1, ZFP36L2, ZFPM2, ZNF521, ZNF704, ZNHIT6, ZSCAN4
